Paper: PMC7994531
Gene lists read by software from the paper's tables and supplementary files (Rummagene). Names were converted to human gene symbols, whatever the organism studied; row order is not kept.

Column: fgene-12-648329.nxml--Name
Caption: shown in Figure 7, consisting of 197 nodes and 447 edges. Top 30 TFs (**Table 6**)  The topological characteristics of the top 30 nodes in the TF-target interaction networkARNFKB1MYCJUNTP53FOSHIF1ASTAT5BFOXO3STAT4CTNNB1BAXKLF4IRF2ESR2NFKB2PLAUEGFRVDRRARBBCL2L1SIM2ABL1TGFB1PRLCD40LGIFNGMMP2DUSP1MAPK1
Genes (30): NFKB2, ESR2, DUSP1, HIF1A, CD40LG, TP53, CTNNB1, STAT5B, MYC, ABL1, SIM2, MAPK1, BCL2L1, FOS, FOXO3, TGFB1, PLAU, PRL, MMP2, JUN, VDR, STAT4, AR, EGFR, RARB, KLF4, BAX, IFNG, IRF2, NFKB1
